Paper: PMC11310364
Source: Rummagene, which extracts columns of genes from supplementary tables. Genes are given as human symbols even where the study used another organism, and not in the table's order.

Column: VOP-28-663.nxml-TABLE_1-Gene
Genes (40): MERTK ABCA4 CNGB3 PRCD ADAM9 COL9A3 RPE65 JPH2 COL9A2 STK38L GUCY2D BBS2 FAM161A SIX6 PDE6B MIA3 IMPG2 CCDC66 RAB3GAP1 TTC8 PCARE SLC4A3 IFT122 CNGB1 NHEJ1 NDP RHO RBP4 BEST1 CNGA3 BBS4 PPT1 PDE6A RD3 NPHP4 SAG CNGA1 LRIT3 NECAP1 RPGR

Column: VOP-28-663.nxml-TABLE_2-Gene
Genes (8): CRX RDH5 GRM6 KIF3B CEP290 AIPL1 PMEL TRPM1
